Paper: PMC13612024
Gene lists read by software from the paper's tables and supplementary files (Rummagene). Names were converted to human gene symbols, whatever the organism studied; row order is not kept.

Column: v1.xml-Table_1-Target
Genes (7): ANO1, CXCL8, FST, GAPDH, HDAC9, KITLG, WDR19
